Paper: PMC10569982
Source: Rummagene, which extracts columns of genes from supplementary tables. Genes are given as human symbols even where the study used another organism, and not in the table's order.

Column: mmc3.docx-0-Cluster
Caption: Supplementary Table2
Genes (19): C3, C7, C4A, C5, C6, C2, C12orf57, NUCLEOLIN, POLR3G, POLR3F, TBL1XR1, SUPT20H, CD82, BBS9, POLR3H, CKLF, PLAC8, MIEN1, C9
